Gene lists read by software from the paper's tables and supplementary files (Rummagene). Names were converted to human gene symbols, whatever the organism studied; row order is not kept.

Genes (5): BAG6, C6orf47, CLIC1, GPANK1, PRB3
Column: TSWJ2021-6672277.nxml--Sample
Caption: transport (F2), zero order (F3), or first order (F4), respectively, for the different samples (**Table 6**)  Drug release kinetics of metformin in the various matrix tablet formulationsF1F2F3F4F5F6

Paper: PMC7834820
